Paper: PMC8314960
Source: Rummagene, which extracts columns of genes from supplementary tables. Genes are given as human symbols even where the study used another organism, and not in the table's order.

Column: medscimonit-27-e930547.nxml--Hub_genes
Caption: MYD88. They were all significantly upregulated in KD and their functions are summarized in **Table 2**  The hub genes in Kawasaki diseaseITGAXSPI1LILRB2MMP9S100A12C3AR1RETNMAPK14TLR5MYD88
Genes (10): MMP9, RETN, MAPK14, LILRB2, S100A12, TLR5, ITGAX, C3AR1, SPI1, MYD88
